Paper: PMC10006236
Source: Rummagene, which extracts columns of genes from supplementary tables. Genes are given as human symbols even where the study used another organism, and not in the table's order.

Column: 41598_2023_30962_MOESM2_ESM.xlsx-S1-Unnamed_1
Genes (54): ADH5, ADH7, AHR, AHRR, AKR1B10, AKR1C1, AKR1C2, AKR1C3, ALDH16A1, ALDH18A1, ALDH1A1, ALDH1A2, ALDH1A3, ALDH1B1, ALDH3A1, ALDH3B1, CAT, CYP1A1, CYP1A2, CYP2A6, CYP2B6, DHRS9, EPHX1, GPX1, GPX2, GPX3, GPX4, GPX5, GPX7, GPX8, GSR, GSTA1, GSTA2, GSTA4, GSTM1, GSTM2, GSTO1, GSTP1, HMOX1, LIPA, MAFG, MPO, NFE2L2, NQO1, PRDX6, SOD1, SOD2, SOD3, SULT1A1, SULT1A2, TXNRD1, UGT1A10, UGT1A6, UGT1A8

Column: 41598_2023_30962_MOESM2_ESM.xlsx-S1-Unnamed_4
Genes (62): APEX1, ATM, ATR, BRCA2, CCNH, CLK2, DDB1, DDB2, EME2, ERCC2, ERCC3, ERCC5, FANCC, FEN1, HELQ, HUS1, LIG1, LIG3, LIG4, MDC1, MGMT, MLH1, MLH3, MMS19, MPG, MSH2, MSH5, MUS81, MUTYH, NBN, NEIL1, OGG1, PARP2, PARP3, PARP4, PMS1, PNKP, POLD1, POLG, POLH, POLI, POLK, POLL, POLM, POLN, RAD1, RAD51, RAD52, RAD9A, RAD9B, REV3L, RPA4, TDG, TP53, TREX1, TREX2, XAB2, XPC, XRCC1, XRCC3, XRCC5, XRCC6

Column: 41598_2023_30962_MOESM2_ESM.xlsx-S5-Table_S5_DHS-SNVs_as_lung_cis-eQTLs_of_the_target_genes_belonging_to_xenobiotic_metabolism_and_DNA_repair_pathway; 41598_2023_30962_MOESM2_ESM.xlsx-S8-Unnamed_1
Genes (14): ALDH3B1, EME2, ERCC5, GSTA1, GSTA4, GSTO1, MAFG, MLH1, MUTYH, PMS1, POLM, RAD52, SULT1A1, SULT1A2

Column: 41598_2023_30962_MOESM2_ESM.xlsx-S7-Unnamed_3
Genes (55): AIRE, BDP1, BHLHE40, BRCA1, CEBPA, CHD2, CREB1, CREB3, CREB3L1, CREB3L2, CTCF, DMRTA1, ELF1, EN1, EP300, ESRRA, FOXJ2, FOXM1, GATA1, HEY1, HINFP, HNF1A, HNF4A, HOXA7, HSF1, HSF2, LEF1, MAZ, MEIS1, MYC, MYEF2, MZF1, NFE2, NR1H4, NR3C1, PAX4, PAX5, PBX1, POU2F1, POU6F1, PRRX2, RAD21, REST, RFX5, RXRB, SIN3A, SOX10, SPI1, SPIB, SRF, STAT5A, TBX5, XBP1, YY1, ZNF143

Column: 41598_2023_30962_MOESM2_ESM.xlsx-S10-Table_S10_List_of_11_SNVs_in_LD_with_8_prioritized_rSNVs_associated_with_different_cancers_including_lung_cancer
Genes (8): ALDH3B1, EME2, ERCC5, GSTA1, GSTA4, GSTO1, MUTYH, RAD52

Column: 41598_2023_30962_MOESM2_ESM.xlsx-S16-Table_S16_STRING_analysis_of_14_prioritized_genes_Interaction_network_expanded_to_50_interactors
Genes (117): ACTB, ACTG1, ALDH1A1, ANAPC1, ANAPC10, ANAPC4, ATM, AURKB, BAX, BCL2, BIRC5, BUB1, BUB1B, BUB3, CCNA1, CCNA2, CCNB1, CCNB2, CCNE1, CCNH, CD44, CDC16, CDC20, CDC23, CDC25C, CDC27, CDC6, CDCA8, CDK1, CDK2, CDK3, CDK4, CDKN1A, CDKN1B, CDKN2A, CFL1, CKS2, CREBBP, E2F1, EGF, EGFR, EME2, ERCC2, ERCC3, ERCC4, ERCC5, ERCC6L, ESPL1, EXO1, FEN1, GSTA1, GSTA4, GSTO1, GTF2E2, GTF2H1, GTF2H4, GTF2H5, KIF20A, KIF2C, LIG1, LIMK1, MAD2L1, MAFG, MCM5, MDM2, MDM4, MLH1, MNAT1, MRE11, MSH2, MSH3, MSH4, MSH5, MSH6, MUTYH, MYC, NDC80, NF2, NFE2, NFE2L2, NUF2, PCNA, PLK1, PMS1, PMS2, POLD1, POLD2, POLD3, POLH, POLI, PTEN, PTTG1, RAD21, RAD23B, RAD50, RAD51, RAD52, RB1, RFC1, RFC2, RFC3, RFC4, RFC5, RPA1, RPA2, RPA3, RPA4, SMC1A, SMC3, STAG1, STAG2, SULT1A2, TP53, TP53BP2, TPT1, XPA, XPC

Column: 41598_2023_30962_MOESM2_ESM.xlsx-S16-Unnamed_1
Genes (113): ACTB, ACTG1, ALDH1A1, ANAPC1, ANAPC10, ANAPC4, ATM, BAX, BCL2, BIRC5, BUB1, BUB1B, BUB3, CCNA1, CCNA2, CCNB1, CCNB2, CCNE1, CCNH, CDC16, CDC20, CDC23, CDC25C, CDC27, CDC6, CDCA8, CDK1, CDK2, CDK3, CDK4, CDKN1A, CDKN1B, CDKN2A, CFL1, CKS2, CREBBP, E2F1, EGF, EGFR, EME2, ERCC1, ERCC2, ERCC3, ERCC4, ERCC5, ERCC6L, ESPL1, EXO1, FEN1, GSTA1, GSTO1, GTF2E2, GTF2H1, GTF2H4, KEAP1, KIF20A, KIF2C, LIG1, LIMK1, MAD2L1, MAFG, MCM5, MDM2, MDM4, MLH1, MNAT1, MRE11, MSH2, MSH3, MSH4, MSH5, MSH6, MUTYH, MYC, NDC80, NF2, NFE2, NUF2, PCNA, PFN1, PLK1, PMS1, PMS2, POLD1, POLD2, POLD3, POLH, POLM, PTEN, PTTG1, RAD21, RAD23B, RAD50, RAD51, RAD52, RB1, RFC1, RFC2, RFC3, RFC4, RFC5, RPA1, RPA2, RPA3, RPA4, SMC1A, SMC3, STAG1, STAG2, SULT1A1, TP53, XPA, XPC

Column: 41598_2023_30962_MOESM2_ESM.xlsx-S20-Table_S20_Functional_annotations_of_proteins_from_STRING_analysis
Genes (120): ACTB, ACTG1, ALDH1A1, ANAPC1, ANAPC10, ANAPC4, ATM, AURKB, BAX, BCL2, BIRC5, BUB1, BUB1B, BUB3, CCNA1, CCNA2, CCNB1, CCNB2, CCNE1, CCNH, CD44, CDC16, CDC20, CDC23, CDC25C, CDC27, CDC6, CDCA8, CDK1, CDK2, CDK3, CDK4, CDKN1A, CDKN1B, CDKN2A, CFL1, CKS2, CREBBP, E2F1, EGF, EGFR, EME2, ERCC2, ERCC3, ERCC4, ERCC5, ERCC6L, ESPL1, EXO1, FEN1, GSTA1, GSTA4, GSTO1, GTF2E2, GTF2H1, GTF2H4, GTF2H5, KEAP1, KIF20A, KIF2C, LIG1, LIMK1, MAD2L1, MAFG, MCM5, MDM2, MDM4, MLH1, MNAT1, MRE11, MSH2, MSH3, MSH4, MSH5, MSH6, MUTYH, MYC, NDC80, NF2, NFE2, NFE2L2, NUF2, PCNA, PFN1, PLK1, PMS1, PMS2, POLD1, POLD2, POLD3, POLI, POLM, PTEN, PTTG1, RAD21, RAD23B, RAD50, RAD51, RAD52, RB1, RFC1, RFC2, RFC3, RFC4, RFC5, RPA1, RPA2, RPA3, RPA4, SMC1A, SMC3, STAG1, STAG2, SULT1A1, SULT1A2, TP53, TP53BP2, TPT1, XPA, XPC

Column: 41598_2023_Article_30962.nxml--Gene_symbol
Genes (13): ALDH3B1, EME2, ERCC5, GSTA4, GSTO1, MAFG, MLH1, MUTYH, PMS1, POLM, RAD52, SULT1A1, SULT1A2
